Paper: PMC8455333
Source: Rummagene, which extracts columns of genes from supplementary tables. Genes are given as human symbols even where the study used another organism, and not in the table's order.

Column: 41434_2021_271_MOESM1_ESM.docx-2-Paired_Target_Finder_-_T_only
Caption: from TAL Effector Nucleotide Targeter 2.0 [23]. Applied search parameters are summarised in Tables **S1**  Supplementary information
Genes (10): ARHGAP6, BRS3, CCR2, CCR5, GPC5, IFNE, MUC16, RAPGEF2, SEMA3C, VWA8

Column: 41434_2021_271_MOESM1_ESM.docx-2-Prognos_RVD_-T_only
Caption: from TAL Effector Nucleotide Targeter 2.0 [23]. Applied search parameters are summarised in Tables **S1**  Supplementary information
Genes (9): ARHGAP6, BRS3, CCR2, CCR5, GPC5, RAPGEF2, SEMA3C, TMTC2, VWA8

Column: 41434_2021_271_MOESM1_ESM.docx-2-Prognos_RVD_-_advanced
Caption: from TAL Effector Nucleotide Targeter 2.0 [23]. Applied search parameters are summarised in Tables **S1**  Supplementary information
Genes (6): CCR2, CCR5, LDOC1, LRRIQ3, RAPGEF2, UBXN10

Column: 41434_2021_271_MOESM1_ESM.docx-2-Prognos_RVD_-_all
Caption: from TAL Effector Nucleotide Targeter 2.0 [23]. Applied search parameters are summarised in Tables **S1**  Supplementary information
Genes (6): CCR2, CCR5, LDOC1, LRRC7, RAPGEF2, RTN1

Column: 41434_2021_271_MOESM1_ESM.docx-2-Paired_Target_Finder_-_all
Caption: from TAL Effector Nucleotide Targeter 2.0 [23]. Applied search parameters are summarised in Tables **S1**  Supplementary information
Genes (10): CCR2, CCR5, EPM2A, GPC5, IQSEC2, KIRREL1, LARGE1, MUC16, RAPGEF2, VWA8

Column: 41434_2021_271_MOESM1_ESM.docx-3-Prognos_T_only
Caption: from TAL Effector Nucleotide Targeter 2.0 [23]. Applied search parameters are summarised in Tables **S1**  Supplementary information
Genes (13): AACS, ADCY2, ADGRL2, CCR2, CCR5, CLVS1, GLP1R, KLHL4, LRRIQ3, MAT2B, MTM1, SAMD12, UBXN10

Column: 41434_2021_271_MOESM1_ESM.docx-3-Prognos_RVD
Caption: from TAL Effector Nucleotide Targeter 2.0 [23]. Applied search parameters are summarised in Tables **S1**  Supplementary information
Genes (12): ADCY2, AGBL3, CCR2, CCR5, CSNK1G2, CXCR6, DPP10, EPHA7, HS6ST3, LRRIQ3, MTM1, TMTC2

Column: 41434_2021_271_MOESM1_ESM.docx-3-Prognos
Caption: from TAL Effector Nucleotide Targeter 2.0 [23]. Applied search parameters are summarised in Tables **S1**  Supplementary information
Genes (13): ADGRL2, ARHGAP10, CCR2, CCR5, FMN1, GLP1R, KLHL4, LRRIQ3, MAT2B, NEK11, PGC, SAMD12, UBXN10

Column: 41434_2021_271_MOESM1_ESM.docx-4-closest_gene
Caption: from TAL Effector Nucleotide Targeter 2.0 [23]. Applied search parameters are summarised in Tables **S1**  Supplementary information
Genes (11): BRS3, CCR2, CCR5, GPC5, IQSEC2, KIRREL1, LDOC1, MUC16, RAPGEF2, SEMA3C, VWA8

Column: 41434_2021_271_MOESM1_ESM.docx-5-closest_gene
Caption: from TAL Effector Nucleotide Targeter 2.0 [23]. Applied search parameters are summarised in Tables **S1**  Supplementary information
Genes (10): ADCY2, CACNA1B, CCR2, CCR5, CXCR6, GLP1R, MAT2B, PGC, SAMD12, UBXN10
